Paper: PMC12132246 (part 4 of 10)
Source: Rummagene, which extracts columns of genes from supplementary tables. Genes are given as human symbols even where the study used another organism, and not in the table's order.

Column: media-2.xlsx-LibraryDIA_Spectronaut_R2-Supplemental_Data_S1_Single-run_result_LibraryDIA_Spectronaut_Replicate_2
Genes (2315): NUDCD1 TIPRL GPRIN1 ME2 APP CAPNS1 DNM2 MMP14 CDV3 PPP5C EIF5B MYEF2 TRMT112 ATP6V0D1 ACIN1 HSPG2 SACS PLRG1 SRSF7 RPL12 DDX17 PSMA5 IRF2BP2 RUVBL2 TBC1D13 USP11 ITIH2 SUGT1 TBC1D15 WASL NUMA1 PIN4 HNRNPA3 MMP15 IPO9 SEPTIN2 GNG12 SYMPK FBXL18 PSMB5 DIABLO YLPM1 CEMIP2 TES SNX17 GMPPB USP13 SMAP2 VPS25 TUBB2B THRAP3 CHMP3 GLIPR2 EIF3B CPSF2 MAPK11 BUD23 RCC2 PDCL3 CDK2 PACS1 ARL8A CUL4B HBS1L ALDH9A1 PDLIM7 HSP90AA1 TPD52L2 CHST11 IGF2BP3 GTF2F1 FAM3C CUL3 FEN1 ANGPTL4 SNW1 VPS35 DNPEP ACTR3 SMG9 EDC4 PLOD2 HMGA1 FBL SZRD1 HGS COPS7B PRMT5 EHMT2 METAP1 PLCG1 LDHB HDGFL2 UFC1 AP3M2 PUF60 SEMA3C COPZ1 H1-5 COG6 PHF6 NPEPPS CLTB GNPNAT1 VPS28 CNN2 TRMT6 ADAT3 PSMD9 GSS FRG1 CBFB PSMC1 TSNAX SETMAR PPIB XRCC6 IAH1 RAB3GAP1 NSMCE4A COPS2 CCT6A ZFR COPB2 PIR HDGF SNX6 NEDD4 RPL21 NAPA GTF3C5 PPAT NOP2 ADAMTSL1 ADGRE5 CDK5RAP3 ILKAP LAMC1 RRM1 HLA-A LMNB1 ARF6 TMOD3 EDF1 GGA3 FBXO22 ACAP2 PHGDH BAG2 OSTF1 TTC1 MED4 RANBP10 PHF5A EIF2B2 STAT5B LZTFL1 VARS1 G3BP1 GNAI1 EEF1G NMD3 GART DLG1 GSN AP1S2 JPT2 HSD17B4 ASPSCR1 LRRFIP1 POLR3C SNRNP40 PITPNB UMPS PAK2 SMARCD2 ADGRG6 TMOD2 ATP6V1D DPP9 GTF3C2 SEPTIN11 GALE SF3A3 RPL19 GRHPR TG RTN4RL1 CKMT1A HNRNPF RELA RANBP2 PURB SPIN1 ZFPL1 BLVRB CARM1 PPM1G POLR2C SMC4 SCAMP3 THOC7 LRRFIP2 XPNPEP1 TXN RABGGTB NAA15 PSMA4 PAPOLA CTBP2 ANXA1 RPL27 ASMTL GPD1L CIRBP EFTUD2 MFGE8 IFIT5 NHSL1 RPS13 ABRAXAS2 GRPEL1 EGLN1 DIDO1 LIN7C TIAL1 ERH SNRPD1 TGFB1 SHTN1 OLFM2 UGP2 MORF4L1 SRP9 STK4 TBL1XR1 FKBP3 WDR5 PTPN11 NACC1 ALS2 AGL RFC3 EXOSC1 PDXK KLC2 AP3S1 TUBGCP2 CBX5 IGF2BP1 ECHDC1 THBS3 TWF2 CLPB STAT3 SF3A1 NUDT4 TBL3 RPL37A PPP1CC CSTF3 KIF2C SRC PLAT BCCIP ZNF598 CDON SGF29 PALLD CPOX GRN KIFBP RALY CHAF1B DCTN1 EIF2S1 SPG21 PSMA2 CNOT4 HABP2 PUS7 PPP1R12A RMDN1 CAD NOP56 PPP1R10 DHX16 CAB39 LGALS1 TSG101 UBL4A ILF3 POLR2L COPS8 ALKBH5 TIGAR PCOLCE IPO5 NEO1 CRYL1 RAD50 XPO1 PDLIM1 TAF10 LTA4H GNE BZW2 TUBB4B RPS23 MAT2B PRKDC COCH B4GALT4 SEPTIN3 ADSL SMARCA1 RBMX SRRM2 USP39 SNU13 MRI1 LARP1 SDSL SRRT MTMR9 PICALM NANS MAP4 TUBA1A BRD4 DDI2 ANXA6 GTF2F2 DDB1 SARS1 UBA1 ITGB1 MACROH2A1 RPS5 RPL9 NUCB1 TFRC ITIH3 EPS15 RAB5A DCUN1D1 CCDC22 SMARCC2 USO1 KRT2 ELOC ARPC1A NUP93 MED1 THOC6 NCBP2 ILK IPO8 ECM1 DNAJC17 DRG1 NUDT2 EZR PTPN23 KIF21A DCAF16 PARVB SF3B2 MED16 PUM1 ARID1B GTPBP1 IGF2R BTF3L4 CYRIB SEC23A KLHDC4 MAPRE3 ZC3H14 QKI YES1 AP2M1 WFS1 PSME4 CFAP20 GLMN ATP1A1 PRCC GNA13 SPTAN1 SUMO1 FARSA HNRNPAB CTNNA1 HBB DNAJB4 SKP1 STAM MTA2 MARCKSL1 UBE2O AGAP3 ECPAS GSPT1 PWP1 PPP4R3A BSG SNRPA1 DTYMK FTO TPM3 MED25 SNX9 EXOSC8 RAB28 PLS3 ANXA2 CAP1 APOE COMMD1 GTF3C4 SPAG7 LSM4 TOP2B TIMM13 PMVK TUBB6 CAPZB UCK2 VPS13C ELOB SUMO2 PEF1 BTF3 CCT3 POLE3 WDR48 JCHAIN CSTB SRP14 PITPNC1 ATG7 CAPN1 FARSB POLD2 PPP4R2 KPNA2 MYO18A SRPRA COL5A1 PDCD6IP AARS2 RPS25 EEF1D FUBP1 SRI CCNK SERPIND1 GNB2 UHRF1 RNF213 FOCAD UNC45A SIN3A LAP3 KIF1A CHERP NRAS MMS19 TBC1D23 DDX5 NAE1 LSM6 CAP2 CCT6B DPH5 CFDP1 DRAP1 TOMM70 MTOR RUVBL1 GALK1 RTN4 ENAH CUL1 SNAPIN RNASE4 RPLP2 NOTCH2 CYCS CCDC80 BDNF SND1 DOCK7 AIFM1 GMPS EIF2A COL2A1 PPM1A LAMB2 RHOC RPL8 CRIM1 MMP10 TOM1L1 AGFG1 SETD3 WDR43 KNG1 TFIP11 TRIP12 CCDC12 TBCD NAP1L4 SEC24D TNPO3 SIRAL1 SF3B5 PRDX3 DIS3L2 PRRC2C NUFIP2 THOP1 CNOT1 GNL1 CCT7 NAA10 RPL18 HNRNPM SH3PXD2B NUCLEOLIN CTSB ACOT13 AAR2 GTF2A2 ARHGDIA EIF4B PAFAH1B2 SEC22B XTBD1 HDAC2 PNPO FLII FN3K RAB5B ATIC ARL6IP1 GIPC1 AKAP12 HMGB3 ADK LSM3 SERPINC1 EFHD2 FGB NUDT16 MIF CYFIP1 WDR89 UBE2L3 TXLNG ARHGEF1 EML3 OGN BAG6 G6PD USP7 ELP2 MCM6 POLA1 SBDS ATXN10 PARVA NAA25 PLPBP SAAL1 ADGRL2 SWAP70 SHOC2 GTF2I GLRX3 YTHDF2 ENO1 GTF3C3 ARPC1B PPP2R1A C4A PES1 HDAC1 RPS6 NTRK3 CHID1 TXNDC5 FBXO2 CSNK1A1 GSTO1 RNPS1 PCBP1 METAP2 SRM PPM1B APOM GYS1 THOC1 NADK FERMT2 SNRPB2 VASP RRAS AGO1 TUBB3 CDC42BPB DYNC1LI2 DDX39A MDH1 WDR4 C7 CIP2A HNRNPK VPS52 AKAP8 UTRN CMAS F5 MYO1C ETFA COG7 POLR2B DUSP3 CAST RPS11 PITRM1 EIF3E ALB POLR3E EIF2D ACOT11 EIF2B1 PFKL UBQLN4 RAP2B ZRANB2 S100A10 GFPT1 COMMD8 COTL1 RANBP1 NIBAN2 GCFC2 DDX42 EPHA2 AAK1 HS1BP3 YWHAQ PSMF1 SNX2 SNRNP200 LANCL1 SEC24B PTBP1 SYNCRIP PRIM1 COG4 PLCB3 EIF3G FMOD COASY GCN1 WDR70 PFDN4 LDLR KCTD12 KBTBD11 WDHD1 VPS4B TGFBI COL5A2 HNRNPLL EIF4A1 GINS1 SH3GLB2 ARMC6 HNRNPA0 TRAPPC3 GCLM PAIP1 EIF3L TOR1B PABPC1 RALA FOXK1 INF2 PAK4 SNF8 TBC1D5 FJX1 LSM14A ELAVL1 GNAI3 PDIA6 CAND2 H1-0 PBK DHX15 GDI1 RANGAP1 GABARAP MT2A MTA1 SSB ACO2 BPNT1 DNAJC8 ROCK1 CXCL6 TRAP1 UBE2R2 COL6A1 RPS26 CCDC9 PPFIA3 PPIA PPA1 C5 TRA2A CIAPIN1 SUPT16H DPYSL5 ACTC1 YBX3 MED14 PRPSAP2 KHSRP SCAMP2 ATXN2L CENPV SEC24A RBM12 COL6A2 MCM5 TTC5 EIF3I CDC73 NUDT9 STX7 CAPZA1 S100A11 RPL7 FUBP3 USP15 ERVK3-1 PUS1 PCYT1A DCAF8 PRPS1 STIP1 DUSP12 MDK BLOC1S2 ADAR PARN KDM1A RPLP1 DEK NELFE COPS7A GDI2 PDCD6 USP5 ECHS1 PPIE VPS37B BRCC3 WASF2 UBE2N TRIOBP PELP1 PARK7 PDCD10 HNRNPA2B1 MED23 DHX9 FDPS BCAR1 TMPO PRPF31 AGO3 AKAP8L STAM2 MED15 FHL2 PARP1 EIF4G1 RAE1 RTF2 DNAAF5 GPS1 NME1-NME2 ACO1 SCAF4 SEPTIN9 SRSF9 S100A4 KPNB1 DDX39B HS2ST1 IQGAP1 UBA3 BLOC1S3 RAB10 CLINT1 PPP6C UFD1 SMG8 HMCN1 QRICH1 RAP1B PSMD8 UCHL5 HEXB SUGP1 NFYC CSRP1 SERPINB6 EMG1 INPPL1 CORO1C GNB1 LUM PRPSAP1 EXOSC2 EIF4E2 STEEP1 CKM INTS4 VPS36 HNRNPH1 MSN METRNL ITSN1 SAFB COL18A1 HIP1R WDR33 RFC2 H1-10 MED11 NUCKS1 LRRC47 VPS51 PTK2 STRIP1 UCHL1 PRPF38B DCTN2 HPRT1 CMTR1 PRDX6 PSMD1 VBP1 RPSA NUP62 ASNS MBNL1 DYNC1H1 ALDH7A1 HIBCH SAE1 UBE2S CBX3 NUP155 FCHO2 RACK1 NLE1 GOLGA3 ARID1A BUD31 NME1 CSTF2T POLR1G SMU1 TLN1 SUPT6H DNAAF10 AK2 GSK3B CHORDC1 HNRNPH3 EIF2B4 SMARCD1 SRPK2 GOLPH3 ACTN1 SRRM1 CLEC3B PLAA CC2D1A GET3 ACTR2 WDR77 ERI3 WBP11 MAP3K7 HNRNPC PPIH HSP90AB1 PGD WTAP GSTK1 PFDN6 HOXB4 VAPA HIKESHI PSAT1 LTF SUB1 CHAMP1 CCT8 DSTN NIBAN1 RPL3 OPA1 ZMYM3 RABEP1 GBA1 PSMA1 IREB2 SNRNP70 RPA2 TUBA4A DARS1 CSE1L ARCN1 C3 DCAF7 AQR PPCS ATP5F1A STK24 C1QL4 KARS1 STAT1 EPRS1 PPA2 CARS1 PPIF PAF1 FKBP4 RNF2 RPL15 EPN2 APRT ANG WDR47 PNPT1 PPIL2 RHOG WBP2 ADAMTSL5 DIS3 TOMM20 YWHAG CAPZA2 EIF5A PRPF40A SPAG9 PSMD13 DBR1 PPP1CA U2AF2 UFL1 PCID2 HSPA4 DPF2 ADSS2 CSK COL6A3 TSLIG3A RBM8A DDX21 PSME1 MOB4 SNX27 RAB11B POLR2E CSDE1 ATL3 FMNL2 NCOA5 SNRPC BCLAF1 RAB14 NPM1 CCAR1 TMEM132A H4C1 PMM2 GLA EXOSC7 VAC14 APEX1 PSMA7 QTRT1 SF3B4 COL1A2 CSNK2A1 POLR2H RPL36 SDCBP ANXA5 RPL10 SMCHD1 HEATR3 GALNT2 FLNC CAB39L C11orf68 MICAL1 LCAT RNF123 HOMER3 COL3A1 EIF4G3 DNAJC7 ARL3 CLTC UBA6 BRK1 CBL SGTA GAK MTAP TKFC ICAM5 TSSC4 MEAK7 DOCK1 RPS21 TBCB DNAJB1 KDM4A CNP ALDH1A1 RBX1 MAPRE2 STRN3 CCDC88A FMR1 NOLC1 CS MYH9 DYNLT1 TRMT5 FIS1 SCYL2 GFER GARS1 PPWD1 UFM1 TTC4 PIN1 SMARCC1 ZNF326 A1BG MAGEA4 DNAJA2 ATP6V1E1 PDIA3 GNA11 ATP6V1B2 IFT27 SCYL1 MCM4 ARHGEF11 DNMT1 DDAH2 GPHN MRTO4 COL11A1 TP53I3 FAT1 AP3M1 RPS12 DPYSL4 RTCB SMC1A OSBP PFN2 RTBDN RPL18A NFXL1 RBM25 IGFBPL1 APLP2 MYL6 POLR1E MARS1 UBE2K SEC23IP IDH1 HIP1 AHNAK PCNA AIP CUL2 ZYX ARPC5 SEMA3A PCNP DPH2 OVCA2 DDX23 RPL23 PSMC5 ROBO1 RACGAP1 IGF2BP2 RBM10 TALDO1 COPS4 SNRPD2 CDKN2AIP HGFAC PANK4 PRPF38A IARS1 LEO1 DKC1 HOOK3 PRNP NSFL1C GFPT2 CORO1A EHD1 PML RPL11 LSM8 ITGAV PPP2R2A THOC5 RPS24 LYPLAL1 SNRPA SEC31A CIAO1 LSM2 MTDH AHSA1 CHST7 AP1S1 NUP88 IGSF8 ELMO2 PYGB ARIH1 TENM2 GDF11 ALDOC CFL2 WDR1 TRMT1 NCKAP1 GAPDH TTC23L AIMP1 SF1 MTMR6 MMP11 F10 PSMB1 PYCR3 INTS13 TUT4 RHOA RGMB ERP29 CTDP1 SORBS3 MAP1S PHACTR4 RAC1 EIF4G2 LOXL2 BASP1 OLFM1 RBM4 NLGN2 FGFR1 HSPD1 KIF11 SPAST DCTN3 ENSA THYN1 ARPC3 PKM NUTF2 EEF1B2 YBX1 ALDOA PTPRZ1 CST3 PSMG2 NUF2 RRP9 SRSF1 FGF20 YTHDF3 COPG2 MDC1 RPIA TOP2A DDX3X BCAS3 RAB13 LSM7 OXR1 THY1 EIF5 DDX1 MCAM QARS1 DCTN5 PSMC6 COPS6 NAA50 CHST14 TATDN1 NRG1 MGMT ZNF706 EIF3A EPS15L1 MAP2K1 PEBP1 CKAP5 TP53BP1 NAP1L1 HDAC6 POLD1 CKB SERPINH1 ADH6 CUX2 SNX12 PPP1R8 PSMD11 RTN4R STXBP1 SMARCA5 B4GAT1 TSC22D2 PRDX4 MPHOSPH8 MRRF PLG NOP58 EIF3M ABCF1 SNX1 ANP32B BAIAP2 CPSF3 PIK3C3 ASH2L ITIH1 PSMD7 PSMC3 RBM19 ARHGAP1 DBNL NELFCD CPSF7 HSPB1 TACO1 RBBP5 MAP1B MAD1L1 ATP6V1H PAFAH1B3 PUM2 PSMD5 BLVRA PRPF4 WNK1 SEMA3D AIMP2 MYH10 CASP3 RPA1 POGZ COMMD3-BMI1 DDX27 SRSF11 ABR CD81 HNRNPDL CD2AP WARS1 AP1M1 HAT1 GANAB MPRIP RPS2 PLAU YWHAH COL12A1 ARHGAP12 METRN HMOX1 RTF1 DNAJA1 HARS1 RBBP4 GLO1 DDX46 CRIP2 SART3 TRIM25 PTP4A2 ZMYND8 NUDT12 OGA TK1 LDHA CUL5 SEC16A ABI2 EIF3H TM9SF3 ACTR10 PRDX5 SRP72 PAXX PLS1 DAG1 SLTM EWSR1 AGRN HP1BP3 GATAD2B RPS15A ST3GAL5 PGM1 MAPT UPF3B QSOX2 CDK1 GABARAPL2 YARS1 IMPA1 MCTS1 CRMP1 MPG RPL13A ZNF207 NPM3 EIF2B3 FLNA POSTN MANF APPL1 SLFN14 ANKRD17 MAVS FKBP5 HNRNPA1 PDGFC ROCK2 RAB4A RUFY1 PDAP1 NCSTN SSRP1 CDC37 UNK MAP7D1 VPS16 LUC7L TAF8 HNRNPD RAP1GDS1 RPS9 MAN1B1 ILF2 GIT1 UBR4 CDC42 PPID RPS4X PCMT1 NF2 PSMD10 BECN1 HSPA2 POLR2A XRCC5 KRT1 TCEA1 SUPT5H RPL7A ESD PDCD5 SNRPE DST CSTF2 SEPTIN7 SMG1 UBA2 ATG4B TUBA1C OTUD6B RPL6 SEMA3F STAMBP RPUSD2 EPHA7 CAPN2 HDGFL3 MCM7 CCAR2 HAGH MOB3A LAMB1 NCDN HEBP1 NOTCH3 FKBP10 ARFGAP2 CHRAC1 TRIO U2SURP OSGEP SPR ZW10 FSD1 IMPDH2 ACOT7 ADISSP VCL PYM1 CAVIN1 ISYNA1 GSTP1 KATNAL2 EPN1 RPS18 CHMP1A AHSG PFN1 HECTD1 HINT1 RPL13 HSPE1 B4GALNT1 RBM26 KLC1 PFDN2 KIF5B BZW1 MVD RPL35A PACSIN3 TUBB AGO2 PGK1 RAB6A NCK1 PSMB6 COMMD3 PRPF8 ST13 LRPPRC GNAS FNBP1L AP2S1 COPS3 DNM1L NIT1 EHMT1 NONO METTL1 UBE3A CPSF1 GPC3 PSMB3 EXOSC5 MGAT5 MVB12B YPEL5 NCBP1 EDN1 ATG12 CUL4A DHX36 VIM EPHA5 HSPA4L POTEI EEA1 RNF114 ETFB CALB2 MAPK3 F9 PPP2R1B TUBB2A MCM2 UBTF ABI1 RSL1D1 CPSF6 EXOSC9 HNRNPUL2 NUP58 RPAP3 METTL3 PGLS NT5C3B STAT6 PCOLCE2 SLK RNH1 GASK1B STAG2 VTN GINS4 OGFOD1 TFG CD109 MON2 HDLBP AP3D1 BAIAP2L1 MSH2 PTPRF CLASP1 DCTN6 SAP30BP PSMD6 SF3A2 PITPNA UBE2I PYGL PRMT3 ADGRL1 MYH14 HERC4 YAP1 PALM PRKAA1 RPL5 GABPA RALBP1 P3H1 STRAP EIF3J DKK1 COPS5 RCCD1 ATP6V1C1 IWS1 LMNB2 PPP1R7 MTMR12 RABGGTA SHMT1 HNRNPUL1 GSTM3 RANBP3 CTNNBL1 PPP2R5D EFHD1 RSF1 MET TRA2B RBM39 PSMB4 HMGCS1 CNDP2 LCMT1 AFDN CC2D1B IDE LRWD1 PGAM5 RPRD1B PNKP C9 VWA1 ACBD3 PPM1F FAM91A1 ABHD17A TIMP1 LASP1 TCERG1 ENY2 NUP54 ARFGAP3 VTA1 NT5C2 RPS27A ATP6AP2 CHMP5 HNRNPL ISG15 EEF1A1 KPNA3 FAHD1 ANAPC1 TCOF1 TRMT61A RPL14 NME3 TSLIG3B RPS3A CTNNB1 ACACA A2M NUDCD2 CLIC1 TWF1 SERPINF2 PTRHD1 VPS11 NRBP1 ARF5 FAM20C TBCE KIAA0319L FARP1 DUT ANK2 CNBP TRIM33 ZC3H4 MED20 ARHGAP27 AKR7A2 CCT2 UBQLN1 MTREX UBLCP1 FN1 POLR1B CCT4 COMP B3GAT3 CNN3 FXR2 CTPS1 GSR XRN2 TGFB2 UBE2V2 PYGM GNAI2 ATRX PSMD12 GAPVD1 NUDT5 OGT ESYT2 SERPINE1 CD9 CLU DACH1 FUS RPS29 MACF1 SORD POLR1C IGF2 RPL24 GRB2 PRPF19 MVB12A IST1 CRKL XPO7 EIF2B5 TOP1 THOC2 EIF3F PSIP1 TRIM28 BANF1 PTBP3 ADAMTSL4 PDIA4 PNN RSU1 PPP4R1 IPO7 ZC3HAV1L ANXA11 RRP12 TAF15 KPNA4 TXNRD1 SIRT2 AP2A1 TUBGCP3 NMT1 SCLY AIDA GGA1 NUP133 NAA20 MCM3AP CHD4 BAZ1B RARS1 RCC1 MAP2K2 LNPEP SEPTIN6 GAMT MTMR2 FXR1 ATP6V1A MAP2 CMPK1 TBCC HSPBP1 RO60 RPS20 MYG1 AP3B1 DDX18 PDE12 SF3B1 NAGK ZC3H13 HSPA8 SFPQ PSMB2 PTK7 BUB3 PSMC2 PSMA3 HMGB2 YWHAE HK2 SRR CCT5 TSN FSCN1 ARL8B B4GALT3 TBCA AKR1A1 F13B NELFB EXOC7 PSMB7 LYN ISOC1 PSMG1 UBE2T ACAA2 SMC3 TXNL1 NCAPD2 BAX SMS PPT1 MT1X ELP1 PRMT1 EIF6 RCL1 WDFY1 PCM1 PLOD1 ELP3 PSMD4 NAMPT HNRNPR HSPA14 CBX1 NUDC CAMK2D POLA2 TTI1 DHX38 ANGPT2 MDH2 APOB CHEK2 TLE3 PLAUR ASCC1 DDX6 PAPSS1 XRCC1 MID1 TIMP2 CPNE1 UPF1 SOS1 ITPRID2 TARDBP TLE1 SH3GLB1 USP9X PRKAR1A SRP54 STK26 CAPRIN1 ELAC2 NEMF ANKRD40 GEMIN4 HSP90B1 PRIM2 ACTR1A NUDT3 BLOC1S1 CORO1B DPYSL2 RABGAP1 COPE HSPA5 CELSR2 EIF3K MTHFD1 VPS45 DIAPH1 IGFBP4 MAD2L1 ZC3HAV1 CCDC25 LARP7 DCTD QSOX1 TRIP10 SNX8 EXOSC10 WDR13 GFUS EIF3D ESYT1 ARPC2 SPTBN1 EXT2 RBM3 RSL24D1 PTGES3 CAND1 TJP1 JUP YWHAZ TPP2 IDH2 FBLN1 RAB5C SPECC1L TIA1 RIC8A DYNLL1 PPP1R21 SERPINF1 GGH DCXR LPP DCPS NCAPG PRDX1 RBM17 GBE1 DENR KLC4 CDK6 CLSTN1 MAPRE1 PDLIM5 SHC1 EIF1AX WDR82 RPA3 ADAMTS7 SF3B3 RPS14 EEF1A2 NSF OGFR SERPINA7 ARPC5L LRP1 PABPC4 RCOR1 UBE2Z RRBP1 THUMPD1 UBQLN2 DBN1 KPNA6 REEP5 EIF2S3 ZC3H15 COPG1 ZNF428 STRN CSNK2B PHF14 RNMT LUC7L2 ARFIP1 CRYZ SRSF3 YKT6 BABAM1 PFKM RPLP0 PRKAR2A RBM15 NASP CCNB1 CELF1 PGM3 COPA USP14 HCFC1 LTBP1 SRP68 SEPHS1 RPL23A LTBP3 IRF2BPL CAT SH3GL1 PIK3R4 CTPS2 TGM2 APIP PACSIN2 RAB3GAP2 GDF15 GSK3A SF3B6 ARPC4 SMARCB1 PRRC2A RDX UCHL3 EEF2 AP2B1 COPB1 ARID3A GRWD1 DNAJC9 GOLGB1 NARS1 MCMBP RPL35 PSMA6 BRD9 HTT FKBP1A GCA PFAS PGGT1B SNRPF ABHD14B PLCG2 G3BP2 CTTNBP2NL USP24 PDS5B PSMD2 KDM3B EXOSC6 RAB1A BRD2 CDK5 SNX5 GEMIN5 TNPO1 SLC3A2 MAPK1 ENO2 RPL27A RRM2 SEPTIN8 LARS1 PRP4K PDS5A ARHGAP17 PAAF1 VAT1 API5 CCN2 TAGLN2 EML1 SUPT4H1 PLIN3 CLIP1 PSME2 PSPC1 DHRS11 GPC1 SMAD4 GNB4 EIF4A3 ATG5 PREP THBS1 CLUH HPF1 NEDD1 ALYREF MEMO1 UBXN4 NUDT21 RAN PPME1 SEC24C ACP1 CASK AHNAK2 PPIL1 CLASP2 VPS26A LRRC40 M6PR PA2G4 PFKP WASHC3 PSMC4 CXADR ZNF622 MATR3 TPR RNASEH2A NXN NRDC GALT GPI DR1 SEC13 UGDH RAB35 OSBPL1A MOV10 MYADM LIMS1 CNOT3 SKIC8 CHST3 CTBP1 DYNC1I2 MAPK14 LMNA QDPR ADRM1 FGG SLITRK6 RPRD1A ACAT1 IRGQ ACLY HADH MON1B MBTPS1 COL1A1 SLC6A17 RPL30 UROD EPB41L2 RTCA RPS8 CRLF3 ACTN4 BROX PPP6R1 UBAP2L NSUN2 NDUFA8 NHEJ1 BYSL UBE2E1 ATF6B GPKOW HNRNPU AARS1 USP8 SCFD1 RPS7 RPS16 GLG1 MAT2A NACA PFDN1 USP10 ARF4 PRKG1 HK1 HSPA9 TPP1 ANTXR1 PAICS EFEMP1 HSPA13 NDRG3 PSAP PLXNB2 RPS3 TCP1 NUP214 GGPS1 EPS8 CLIC4 RPS6KB1 NUP50 SHMT2 HGH1 RECQL APLP1 RTRAF ABCE1 LUC7L3 HMGA2 CSRP2 UBAC2 F2 ANP32E FASN HSPH1 ETF1 PPP1CB CNOT9 UBE4A VWA5A TARS1 GC RAB21 SNX3 CUTC L3HYPDH METTL5 DAZAP1 MGAT1 TXLNA TENM3 GMPR2 PSMG3 PRKACA WIZ XPO5 TKT HUWE1 TOX4 MCM3 ACAT2 CTSV ANKFY1 POLR1D WASHC4 PLEC VCP PFDN5 PSMD3 NECAP2 PTPRS PGAM1 TPT1 TTLL12 OTULIN CWC27 KLHL40 AP1B1 RBBP7 IPO4 BOP1 PCBP2 PKN1 EML4 CHMP1B LRRC20 POLR1F MVP VPS29 RPL4 EIF4H GYG1 NOAZFP RPL22 SNRPD3 SEPHS2 CARHSP1 ARHGEF7 KRT9 PPP1R14B MARCKS SMAP1 NT5E AP1G1 GATAD2A ACTBL2 SMC2 AK1 DCTN4 DDHD2 POLR1A ATG16L1 PPP2CA CACYBP PPP2R5E TMA16 OLA1 AP2A2 DHX57 CERT1 SMARCE1 EHD4 RAB7A GPALPP1 HMGB1 STMN1 SNTB2 IGFBP2 ITPA SEC23B CRK KTN1 EIF4A2 SLIT1 AFP ADAM10 DCK BMP4 WIPF2 RPS19 SBNO1 CCDC6 PKN2 SIRT6 PPIL4 RABL6 KRT10 PDRG1 CLTA CCDC43 CWF19L1 RAVER1 TPI1 CHMP2A LRRC59 RAD21 BMP1 XPOT LGALS3 NHERF1 HAPLN3 ASRGL1 KHDRBS1 ATG3 UBE2M EIF4E DTD1 LFNG LYPLA2 UBFD1 CLEC11A NIT2 ADH5 AMPD2 ATP5F1B APOH OTUB1 BAG3 AHCY TAX1BP1 EIF1AY RBPJ LTBP4 FSTL3 FAM50A DYNC1LI1 NPLOC4 BAG5 LYPLA1 RPL10A RPL29 PPFIBP1 CSTF1 FLNB IGFALS SERBP1 XRCC4 EXOSC4 ACTL6A PAFAH1B1 UBE4B CFL1 PLOD3 CRLF1 USP48 MRE11 EIF2S2 PSME3 PSMD14 ITIH4 SAFB2 RPS10 PRPS2 CDC40 TFPI AASDHPPT NEK9 PRRC1 LONP1 PAM

Column: media-2.xlsx-LibraryDIA_Spectronaut_R3-Supplemental_Data_S1_Single-run_result_LibraryDIA_Spectronaut_Replicate_3
Genes (2317): PAK2 OTUB1 SNRPE ZC3H13 TCEA1 COMMD3-BMI1 PLAA NAGK TPMT FAF1 CNOT3 PNKP SNX2 GPALPP1 ARHGEF7 CCDC12 DPYSL2 DCTN4 UMPS GNAS THYN1 CDV3 TBCA TTC5 CSNK1A1 KNG1 UBAC2 GSS TOP2B KLC4 TSC22D2 SF3B4 PARN BAZ1B MACF1 ABCE1 NUF2 PTPRZ1 WDR11 SUB1 SEPHS2 CST3 USP24 MINDY3 HIBCH RNASE4 WDR89 CLU KPNA2 RPA3 RPL35 GLA PRPF38B SHMT1 SEC23A LEO1 KHSRP FBLN1 DTYMK RTN4 MED25 PAK4 EPS15L1 SPG21 JUP S100A11 AIMP1 CLIC4 FGB GALNT2 RPL14 PUM2 ADSL EIF5 CTSB EEF1E1 GNE DST AP2S1 PSMD8 AP3M2 TRA2B DNAJC17 TMOD3 FLNA RPL8 CDC42BPB FJX1 PGAM1 RPRD1A TBC1D13 TENM3 AAR2 LZTFL1 ARHGAP17 WDR4 PAXX ALDOA PSMD2 CCN2 U2SURP EPB41L2 ACAT1 SCYL2 TRMT1 PLAT PSMB3 PPP2R2A RPL22 SIRAL1 SEPTIN9 NELFE ACTR2 PHACTR4 C9 APRT KCTD12 VPS52 FGFR1 CCT6B ANGPT2 POGZ ABCF1 CHEK2 XRCC1 YTHDF2 LOXL2 MTMR12 ILKAP COG4 PDLIM7 IGFBP4 ANP32B GNB1 NUP50 ARRB1 MBNL1 DHX15 LONP1 TEX30 USP8 FOXK1 POLR1E GFER PFN2 GLMN NRBP1 NELFB SEMA3D GNPNAT1 TLE3 SPAST SUGT1 WASHC3 ARPC2 PPAT CD109 UFL1 GLOD4 AP3S1 SIRT6 PDAP1 PTPRF RPL21 KIAA0319L KIF2A ADH6 RACGAP1 COMMD1 DCAF8 COG6 MRTO4 POLD1 DCTN1 SAFB CKMT1A HMGCS1 TRIP13 PLCG1 SERPINA5 SEC31A PAPSS1 COL1A1 WDR82 COL5A1 UBASH3B HNRNPK MAGEA4 PHF6 SHOC2 SRM CCT6A PCMT1 FAT4 WDR33 ALDH9A1 HDGFL3 RBM25 PREP B4GALT4 ROBO1 CC2D1B TSNAX SNF8 ECHS1 STRIP1 GFPT2 HSD17B4 NARS1 BUD31 TFG C3 EWSR1 GYG1 SNRPA YPEL5 SERPINF1 RPL13 SETD3 ARID1A LMNA CRK AP1G1 RPSA ARIH1 CTBP1 CMTR1 CTTNBP2NL VIM RAB5C H1-5 IDE CDK6 SMAP1 AP2A2 NME1 VARS1 AVEN CBX1 FARP1 GMPS RHOA COCH NEK9 EFL1 PRKAR1A BLVRB LRRC40 GMPPB SRPK2 HABP2 VPS25 DDX3X NOP56 CHMP1B PSMG2 TARS1 EIF3K HSPA2 TRIM28 ARMC1 PRIM1 SYMPK BDNF COL5A2 PRNP PSME3 ANTXR1 GNAI3 MVB12B TRIP10 PLCG2 AASDHPPT TGOLN2 TUT4 CORO1B KDM4A PARK7 TAF15 NLE1 FTO LAP3 BUD23 PTK2 EIF4G2 SRSF7 G3BP1 QRICH1 GSTM3 UBE2I ANK3 PRDX4 PSMD11 ATRX CAPZA1 ARL6IP1 PCM1 WDR18 CSDE1 PSMD6 GNL1 PPM1G EIF5A AP3D1 CLSTN1 PPIA ARHGDIA LPP ACTC1 IRF2BP2 VPS29 PLG RPS10 HNRNPM MGMT RPL23A EEF1G PPP4R2 ALS2 ESYT2 CUL3 SRP9 CYRIB DHRS11 RPS6 PSMC6 ARHGAP1 GPD1L EPRS1 RIC8A SORD AGL RPS3A SEC23B PSMD14 TATDN1 CHORDC1 ETFA DYNC1LI1 PYGM ELOB SNX27 ADAM10 BTF3 EDC3 SEPTIN11 MT2A FEN1 HOOK3 USP15 LSM4 PSIP1 RAB3GAP1 PELP1 YLPM1 FGG SDF4 RPS24 SMG1 UBE2S UTRN RAB2A FKBP4 AGAP3 PTP4A2 RPS23 JPT2 LYPLAL1 PSMA2 SNX17 CFAP251 PFKL GABPA TNPO3 G3BP2 NUP155 ESYT1 EIF1AY UBXN4 XRCC5 PTBP3 SERBP1 KPNA1 RTN4R CTBP2 SF3A2 FMNL2 TPT1 WDR47 PFN1 BTF3L4 EHMT1 THOC7 EHD4 MED4 HSP90AA1 SMC2 DCK ARFIP1 ARMC6 COPS8 SMC6 ZNF428 SAE1 ZFR CPNE1 FERMT2 IARS2 EIF5B BCCIP IRGQ VCP PSMF1 PPA1 CCAR2 CSTF3 RABL6 RPL27A RECQL STAG2 DNAAF10 AGRN RPL19 NIBAN1 POLR3E UROD BROX TLN1 RPLP2 XPO1 SMC1A TG TIMP1 SBNO1 XRCC6 API5 PPA2 MARS1 EIF2S3 RPL24 ESD CAPN1 B4GALNT1 KPNA4 VBP1 UBA2 GIT1 SNRNP200 UFC1 PYCR3 CAST RABGAP1 MVP ACTL6A RBM8A PAF1 MSH2 SRSF1 MAP1B NCSTN CHST7 ME2 SART3 CORO1C VASP COL18A1 SLC3A2 EXOSC7 MED1 ARF4 NEMF IFT27 PACS1 VPS28 VPS16 RABGGTA PALM NUDCD1 UBE2M AGO1 F5 APLP1 TMEM132A RANBP3 CS MTHFD1 COPS6 USP25 TUBA4A MORF4L1 PIR PDLIM1 VPS37C RPS21 CYFIP1 PES1 OSGEP PDE12 SNAPIN SPAG9 CAPZA2 RAE1 MCM4 TOLLIP HNRNPU SMCHD1 RPL6 COL3A1 GLIPR2 PHGDH MMP10 ARHGEF1 STK4 DNPEP GTPBP1 PTPN11 EIF4B ASMTL TJP1 PPIL2 UPF2 ILK UBAP2L ITIH1 NPM1 PPM1E UNC45A UBE2R2 RPS15A CDK5 HSPA4L PIK3R4 SEMA3C TM9SF3 EP300 CAP2 LUC7L RAB1A CTPS2 CIAPIN1 THUMPD1 OXR1 SUPT4H1 CSTF1 DBN1 EPHA7 PPP1R14B BRD2 PSMG3 THOP1 SZRD1 DCTN2 UBLCP1 CORO1A HNRNPA3 DNAAF5 MAPRE2 C4A ZC3HAV1L CUTC PLCB3 EIF2B1 INTS4 USO1 UPF1 DCAF7 LSM8 ACTR3 G6PD CMAS DKK1 PSMA4 MTMR6 SH3PXD2B STX12 SLITRK6 FNTA SACS IGF2BP1 RPS3 NUDT2 RPL18 PGM1 TIA1 LNPEP USP5 PAIP2 PRRC2C TIPRL MAPRE3 MCTS1 LUC7L3 TP53BP1 SON NAP1L4 LRRFIP2 AHSG GEMIN5 WBP2 TXN GCLM PYGL VPS35 POLR2A CCT4 CNOT9 SYNCRIP UBE2T CCDC43 RGN NACC1 AKAP8 TRIM25 FAM3C DDX23 GPS1 CARS1 GNA11 KDM3B PPP1CC FSTL3 AGFG1 RUFY1 DNAJC8 EDN1 MACROH2A1 LTF TMA7 HP1BP3 DIS3 SDCBP TTLL12 ERP29 RUVBL2 GFPT1 OTULIN SNX12 PUS7 PCK2 PSMA6 AIFM1 CCT5 EPHA5 PGK1 MAPK1 KIF1A ATXN2L PDS5A ATF6B CCDC80 LAMA5 TTI1 PUS1 GTF3C2 SMARCE1 CRMP1 IGFBP3 TXLNG NF2 RELA ELOC RTBDN PTGES2 MAP4 OGT ROCK1 SF3B5 RPL30 PLAUR TAX1BP1 MYH14 PGM3 PGLS EMG1 KDM1A AVL9 AFDN ATP6V1H LUM BRD4 CMPK1 EFEMP1 PRMT3 PTPRS PSMA3 HNRNPH3 MED15 FKBP10 FUS DENR STRAP PFDN1 RPL36 PDCD5 PRMT5 USP48 COPB2 UCHL5 CAPN2 NUCKS1 BAG3 TMOD2 ALB CLTC XRCC4 TOMM70 PSMD1 SERPINA7 PSMB5 DNAJB4 EIF3E RPS8 EIF4H TRMT61A IARS1 KRT10 UBE2O FAM91A1 BSG QDPR RUVBL1 NUMA1 ZMYM3 ALKBH5 FBXO2 USP14 LSM3 ERVK3-1 RSL24D1 SF1 UBE3A KLC2 STXBP1 TFRC WDFY1 TOP1 CCT2 RPS14 CDK2 LRRC47 CKB PRRC2A PPP6R3 GALK1 MAD1L1 PCBP2 SF3A3 TUBB2B KLHL40 ACACA PFDN6 SEMA3A PTBP1 HNRNPD SRP14 EIF2S2 XRN1 ANXA5 NANS PPT1 KIF11 BRK1 CSK NUP214 NEDD1 RPL3 ATG4B DDX46 CHMP1A PAAF1 HNRNPUL2 RPLP1 GART TIMP2 MDK PIK3C3 MRE11 CPSF2 PPM1F BUB3 NSF AP1S1 FN3K GTF3C4 NDC80 CPSF7 ANXA6 UBE2V2 DNAJA2 NUCB1 CLEC3B EIF3F SNX5 LYPLA1 LTBP4 TOM1L1 ABCF2 TUBB6 HSPB1 FXR1 CTDP1 SEC23IP NUCLEOLIN DNM1L HMOX1 PPIF KTN1 PAIP1 EEF1A1 PSPC1 GABARAP GPC3 VPS26C CLEC11A GNA13 RAB3GAP2 TGFB2 ATP6V1F LMNB1 MGAT1 PACSIN2 TMPO PLOD2 VPS36 ADAR GBA1 TIGAR MYEF2 STK26 TOR1B TAGLN2 TCOF1 LDHA C11orf68 IREB2 SFPQ DNAJC2 DDX1 EIF3L NIT2 NTRK3 SEPTIN10 RSL1D1 HDGF VPS37B ZMYND8 TTC1 ADSS2 EIF2B2 SNRPD2 MOB3A RABEP1 ATP6V1D ADH5 RARS1 DDHD2 CSTF2 CCNB1 NUP88 ADGRL2 SCLY DNMT1 PDXK PMM2 HAT1 TIMM10 GAPDH STEEP1 ANK2 BZW2 NPEPPS CFL1 COPS5 SPAG7 RBBP4 ILF2 MAPT KRT9 CHMP5 ARL3 SDSL TCERG1 METRNL CHERP DDX17 PDIA6 GASK1B EED TP53I3 DNAJC9 DDX21 CASP3 GNG12 PPP1R10 CLIP1 CDON GSN IWS1 GNB2 RTRAF GTF2A2 AKR1A1 TSLIG3A PCID2 CFDP1 EIF3B PTRHD1 SMARCD1 NCBP2 RNF114 DDX39B NHEJ1 ADAMTSL4 DNAJC7 SRP54 CAND1 TNPO1 DRAP1 PSMB2 ADGRL1 GARS1 BMP1 ANKRD40 COMP MPRIP PDS5B MAPK11 TRIP12 ASRGL1 APLP2 DYNLL1 DUSP12 EIF3J UBE2G1 LIN7C ATG16L1 VAPA SCRN1 CSRP1 CELF1 RPL29 WDR36 SEC16A COPG1 EDF1 PRPSAP2 FARSB MTA1 FN3KRP CDC37 DSTN ELMO2 BASP1 TES RPS2 PSMD12 RNF7 NELFCD HS2ST1 TUBA1C NHERF1 PPP1R8 NCDN MAPRE1 ANG NUDT12 ISYNA1 SPR ANAPC7 WFS1 GSTO1 PYM1 DCAF16 VTA1 AHSA1 TFPI ACTR10 SEMA3F RPS18 HNRNPF HNRNPA1 APP EGLN1 PPP2R5E ITPA HK2 ARL8B PSMD4 DNM2 SEC24A PSMC2 DNAJA1 MET FLNC TRMT112 NUP93 RNH1 SEC24B HSPD1 PPP5C PANK4 ECHDC1 SPECC1L ALDH7A1 STIP1 PAFAH1B3 DCXR IGSF8 GDF11 TSG101 RRBP1 RPL27 AP2M1 MMP2 WASF2 HMGA1 UGDH DYNC1H1 VPS4B SAC3D1 SEC13 EXOSC9 ARF5 WDR45B EIF2B3 MYG1 EPN1 PLRG1 BANF1 POSTN NONO CRYZ BCAR1 MIF POLR1B GGA3 TBC1D23 EEF2 ADNP GINS4 RAB7A ZNF706 HAPLN3 HERC4 NOLC1 EIF4G3 MCMBP COPB1 TUBB3 HDAC1 PRP4K EIF4A3 PSMA7 MCM5 S100A10 HGFAC PBK NPM3 COL6A2 GATAD2A PPID PRDX1 CPOX EFTUD2 ZNF598 SHMT2 F10 HDLBP ADGRE5 TFIP11 UBA6 RNF123 UBTF CUX2 CHD4 PSMD13 DTD1 ANKMY2 YWHAH NDUFA8 HEATR3 HYOU1 LAMC1 TRIOBP EFHD2 YWHAE PAFAH1B2 SNRPC FLCN RBM12 HDAC2 TKFC HK1 SERPINF2 PSMB7 CIT CCDC9 NOP58 CTPS1 RBBP5 IGFBP2 HDAC6 SND1 POLR1F PSME1 NAMPT KRT2 PSMD9 DBR1 CD9 YBX3 TK1 PSMG1 ZC3H15 CNOT1 TIMM13 DUSP3 HMGB1 ADAT3 SH3GLB2 OSBPL1A FBL QARS1 SETMAR SMARCC1 PLOD1 DDAH2 CSTB GOLGB1 SNX3 IST1 ELP2 SLIT1 SPTBN1 LASP1 MGAT5 LRRC59 SEC22B PPM1A NMD3 TOP2A ADGRG6 DYNC1LI2 NAA20 PDCL3 GMPR2 RPA2 LGALS1 POLA1 CCT7 KARS1 ARL2 PDCD6IP COL6A3 EIF3M WDR1 IPO8 PRIM2 SMC4 ENO2 RFC3 GTF2I POLR1D SRRM2 AIMP2 WTAP CKAP5 SMARCD2 CBL RPS12 HPF1 RFC2 CHMP2A METRN DIAPH1 LTBP3 EEF1D PITRM1 ATP5F1B SHTN1 QTRT1 NAA15 MPST GET4 UNK RANGAP1 PDIA4 DYNLT1 MID1 NACA FNBP1L CRKL SMC3 THOC2 ICAM5 SRRM1 IGFBPL1 DHX9 NAPA SSU72 CSRP2 QKI ZNF326 EIF4A1 SERPINB6 SGTA NFKBIB AKAP12 ARAP1 GPRIN1 WDR77 ACTBL2 GPI VAPB TASOR BAX CHST14 ARPC3 RPL4 LMNB2 RPLP0 CSE1L EIF1AX PSAT1 KBTBD11 CLTB WDR5 ABRAXAS2 POLR1A NECAP2 ACOT13 OSBP UBE2N BAG2 NUDT21 PSMB1 RANBP2 PSMA1 DHX16 PTPN23 A1BG CDK1 ATP6V1A PLPBP SLFN14 SUPT16H CACYBP RTN4RL1 CNDP2 PPWD1 RAVER1 ATG7 HNRNPC VCL DBNL CDKN2B SNRNP70 HUWE1 EEA1 OGA SNRNP40 MYO18A CDK5RAP3 MYL6 MCAT UBE2Q1 UGP2 TPP2 WDR26 ZFPL1 NRAS USP39 MARCKS STK3 DPP9 HGH1 PPP4R3A COL6A1 APPL1 GSK3B IGF2BP3 RPL10A MDH1 AAK1 ADRM1 F2 NME1-NME2 DOCK1 ACLY DHX38 RAB11B SNX8 SMG9 PBDC1 XPO5 WDR70 SF3B1 PKM AHNAK TWF2 CAD CNN3 CPSF6 HARS1 TSLIG3B PKN1 EEF1B2 EIF3G WASL POLR1C CNN2 OLA1 RGMB MME YTHDF3 UBE2E1 PRKAA1 RAB14 RTF1 MYADM PFKP PDZD11 B3GAT3 AARS1 MARCKSL1 LRP1 LGALS3 YES1 HTT COL11A1 ATIC ST3GAL5 DCTN3 CDC27 SRSF9 RAP2B IDH1 AFP MOB4 MAP7D1 ADAMTSL1 CD2AP SAAL1 EXOSC8 NIT1 EIF2S1 RAP1B ACP1 EIF3I SLTM NT5E NOP2 PLEC RNF2 XPO7 EXOSC4 NRG1 RAD21 KCTD5 ARPC1B FKBP3 SRR RPL15 HEBP1 PPM1B TPI1 RO60 CFAP20 PICALM INTS13 PPP1CB TGFBI CD81 SRRT PLS3 HADH C5 ECPAS RBMX ITCH ZPR1 RTCB STAM PPP3CB ACOT7 AP2B1 AKAP8L RPIA IGF2BP2 CAMK2D DCTN5 S100A4 SMARCA5 PDCD10 GSTP1 PCNP PPIL1 DCPS RRP12 HSPA13 KPNA3 DACH1 PGD HMGN1 SKIC8 PACSIN3 OGN ENSA ENO1 PDLIM5 YWHAZ RPS7 PABPC1 IGF2R CTNNB1 NADK ABR CSTF2T DPYSL4 NT5C2 CLASP2 PSMB6 BOP1 AAMP TAF10 EIF3A PPP1R21 AP3M1 BOD1L1 PSMA5 RAB35 PRDX6 POLR2B ARF6 IPO4 NIBAN2 ARHGAP12 HNRNPH1 BRCC3 SUPT5H NCBP1 H1-10 RHOC MEAK7 NUP133 PRMT1 MON1B CLIC1 DCTN6 CSNK2B UCHL1 COPA FCHO2 BLOC1S3 TGM2 SF3A1 OLFM1 CIAO1 HIP1 ATP6V1E1 CXADR TSSC4 SERPIND1 RAB6A BZW1 UBQLN4 ZBTB25 PCBP1 SWAP70 MYO1C UBA1 EXOSC2 GSK3A EEF1A2 FAT1 IMPDH2 CRLF1 YBX1 PRPSAP1 FUBP3 GRN PHF14 PPFIBP1 ASPSCR1 IRF2BPL ATP6V1C1 CCT3 MDH2 PITPNA EXOC7 PPP2R1B XPNPEP1 MTOR ITGB1 SKP1 PRPF4 MPHOSPH8 TKT ITIH3 PKN2 NAA50 GDI2 MMP11 RANBP1 RPS4X PSMC4 TRA2A M6PR TBL3 PPIB ARID1B HNRNPA2B1 FSD1 HS1BP3 PQBP1 NAE1 CBFB HSPA9 SNX1 CHST11 RPL23 POLR2H SCRIB EDC4 SLC39A10 HNRNPLL GNB4 CLTA MTAP FLII PPP6R1 TCP1 DPF2 CHST3 C15orf40 DARS1 TRIM21 DR1 HMGN2 GOT2 FLNB TUBB2A DIDO1 PSME2 BYSL SMARCC2 VWA1 AK2 NDRG3 KIFBP GDI1 XRN2 AP3B1 METAP1 RPS29 EPN2 TWF1 KRT1 SH3GL1 PRPS2 TPM3 OGFR RPRD1B GRB2 IMPA1 ENAH ADISSP RCOR1 CLASP1 C1QL4 WDR48 PEF1 RPS26 KIF5B RAD50 ATG5 CTSV DDX18 PFDN4 EZR CPSF1 CRIM1 RPS13 ZC3HAV1 FMR1 RDX GTF3C5 HNRNPR NFXL1 RPL9 TENM2 POLE3 SEPTIN2 COPZ1 MMP14 AP1B1 PRRC1 TUBB1 RPL10 SAFB2 GCA OSBPL11 GRHPR L3HYPDH CRYL1 ASNS ARPC5L RMDN1 STAT3 ATP6AP2 LUC7L2 ABI1 SEPHS1 PSMB4 CBX3 ISOC1 CLUH PSMC5 RPS19 MT1X SF3B3 EIF3D TBC1D15 SNRPB2 ELP1 CHAF1B RTF2 XPOT BAIAP2L1 APEX1 MMP15 PRKG1 VAV2 PALLD SNTB2 RPS11 MBTPS1 PSMD10 NUP58 ETF1 DCTD SPTAN1 CWF19L1 TXNL1 SH3GLB1 COPS2 PPP2R5D CLNS1A NUDT5 ABHD17A LYPLA2 ALDOC PMVK AK3 SPIN1 NXN NUP54 GTF2F2 PLOD3 FDPS PSAP SEC24C RBM10 TMA16 DPH2 METTL3 GSR RPL5 NOTCH3 PIN4 UBL4A ATG3 EPHA2 RPL7 NUP62 CUL1 MAT2A NUDT3 ERI3 ACBD3 PSMD3 SLC7A5 CUL2 CAB39 TPP1 POLR1G SKIC3 PUF60 FAM50A B4GAT1 ARFGAP3 NME3 ATXN10 GOLPH3 ST13 ETFB DHX36 PAFAH1B1 EIF3H SEPTIN7 RRP9 MAPK3 TLE1 PTK7 PRPF40A EIF4E2 GC HDGFL2 GYS1 IPO5 ACO1 BCLAF1 DAZAP1 TALDO1 RRM1 RPA1 CARS2 FN1 ARPC1A APOH AHCY SRI SSRP1 PCOLCE2 COMMD3 GPC1 FASN PA2G4 THOC1 RNPS1 ITIH2 GLRX3 SNRPA1 ELP3 FMOD ZC3H4 UBA3 AQR TPR EIF2B5 SMAD4 CAPZB RPL7A MTDH PRDX3 EXOSC1 FSCN1 BMP4 PPP1CA NMT1 VPS26B TACO1 DPP3 MAD2L1 ACO2 IPO7 LSM6 CALB2 LRRC20 AMPD2 MDC1 AP2A1 CHPF DPH5 NOSIP IGBP1 VPS51 CHID1 CAND2 DCTPP1 PPME1 COL12A1 RHOG PRKDC PRKACA IPO9 SLC1A5 SEPTIN3 IMPACT RSU1 RPS9 TUBB4B PPIH SNRPF PARP1 GLO1 LRBA AK1 GIPC1 SF3B6 UBE4B DKC1 KATNAL2 KIF21A TPD52L2 DLD GSTK1 MST1 GFUS CBX5 COTL1 DYNC1I2 IGF2 DUT EML1 USP11 LARS1 EXT2 NCAPG PLS1 ELAVL1 ARL8A PUM1 WBP11 ITGAV TIAL1 CHAMP1 PAICS SSB NCKAP1 USP9X VTN NCAPD2 MCAM H4C1 NHSL1 RALBP1 GCN1 COPS3 GNAI2 RBX1 SBDS VRK1 ZRANB2 SMARCA1 THBS3 EHD1 ACAT2 U2AF2 LARP7 ABHD14B CYCS GPHN STK24 NPLOC4 CARHSP1 HMGB2 SHC1 EIF3C PNN UBQLN1 COPS7B MVD TOMM20 LRSAM1 APIP BPNT1 PPP1R7 LIG1 MVB12A RAC1 VPS18 MED11 F13B PARVB BAG5 STAT5B SAP30BP GCFC2 TBCD KPNA6 GANAB GSPT1 MAP2K2 CCDC22 PBX2 DRG1 LYN GGA1 AKR7A2 PRPF19 RSF1 VPS13C CWC27 MCM3 CLINT1 STMN1 DDX6 UBR7 COASY SNRPD1 GRWD1 TTC9C YARS1 RPL13A GGPS1 HMGA2 PDXP POTEI MFGE8 MTMR9 TGFB1 SNRPD3 PLAU RRM2 TBC1D5 SCFD1 PPIL4 APOM HNRNPA0 LANCL1 TFCP2 ISG15 UBFD1 VAT1 YKT6 CFL2 EIF4E ATP1A1 CDC42 USP7 FGF20 FKBP1A RALA PSMD5 A2M NAA10 BLOC1S2 ZWILCH EML4 PAM ASH2L DEK RNMT TXNDC5 APOE TRAP1 C7 CPSF3 GAPDHS SERPINH1 ARPC5 WDR43 COPS4 ACAP2 CHMP3 RPL35A RAB10 TXLNA STXBP3 IAH1 RTCA LAMB2 METTL1 LRRFIP1 OSBPL9 PSMC1 FBXO30 SMS MYH9 STRN FIS1 SRP72 CUL4A CRIP2 HNRNPUL1 LDHB RAB21 CAT ILF3 ACIN1 METAP2 PTGES3 PCYT1A RPS5 MCM6 ENY2 PYGB CLPB NAA25 CCDC25 WDR13 ERH TXNRD1 SMU1 DLG1 SUMO2 TUBA1A DAG1 CHRAC1 APOB YWHAQ TBCC NFYC MATR3 ARFGAP2 VWA5A DDX5 CTNNA1 SLC6A17 LCMT1 RALY ZYX DUS3L TUBGCP2 RPUSD2 TAB1 DDI2 INPPL1 WDHD1 TBC1D9B HSPG2 CARM1 HCFC1 ACTN4 GAMT YWHAG PSMD7 ABI2 RPL11 RAP1GDS1 OVCA2 QSOX1 PLXNB2 HSPBP1 SORBS3 ROCK2 SEPTIN8 CDKN2AIP CIAO3 PPP1R12A SNX9 ACTN1 ZW10 POLR3D FARSA NSUN2 PRCC ANP32E FBXL18 HNRNPAB UFD1 ANXA2 FAHD1 LSM7 CNBP MAVS HLA-A PURB PRKAR2A WIPF2 CASK PITPNB CAPRIN1 NSFL1C CUL5 TBL1XR1 HSPH1 HBS1L PEBP1 SRPRA DDX42 UFM1 ANGPTL4 CXCL6 TP53RK UBE2Z PSMC3 BAIAP2 TTC23L COPS7A ZNF622 ANXA1 UBE2K PLIN3 GALE BLOC1S1 POLR2E CDC73 PPP4R1 CCDC6 RFX1 BAG6 SCYL1 RPS25 PML LSM2 SERPINC1 RNASEH2A HSPA8 LDLR RPS20 MTREX THY1 AP1S2 RBM26 KHDRBS1 GBE1 POLR2L HAGH AP1M1 MED23 PDIA3 PCSK4 CELSR2 AGO2 P3H1 UBE2L3 RRAS ATP6V1B2 THBS1 CAVIN1 PHF5A EXOSC6 POLA2 NUTF2 SUPT6H FKBP5 PPP2R1A STX7 ARCN1 HSP90AB1 GOLGA3 RPL12 NOTCH2 ITIH4 DOCK7 EFHD1 POLD2 TRMT6 F9 HSP90B1 CDC40 RBM17 HEXB NUFIP2 DPYSL5 POLR3C GET3 CDYL ELAC2 TRIO IQGAP1 AIP MICAL1 RPAP3 AHNAK2 PNO1 RPL34 DIABLO EXOSC10 RCC2 WARS1 HINT1 KPNB1 LIMS1 CEMIP2 COPG2 ATP5F1A RNF20 PAPOLA LFNG MPG SMAP2 HGS EIF4G1 PWP1 EIF2A DNAJB1 PRPF31 UCK2 NASP PFDN2 CA11 POLR2C PRPS1 PDGFC FUBP1 ALYREF HNRNPDL TAOK1 GATAD2B HMCN1 NEO1 MSH6 TBCB GAPVD1 RAN TUBB OPA1 SLK MCM7 MAP2K1 EIF4A2 RBBP7 UBR4 GNAI1 NUDT16 ARID3A GTF2F1 MED20 EIF2B4 SRSF3 ZNF207 PCNA SNW1 COG7 CCNK MSN VAC14 THOC5 CAPNS1 SNU13 SUMO1 STRN3 SARS1 PARVA RPL18A RACK1 DDB1 IGFALS UBQLN2 CAP1 PDCD6 LSM12 LARP1 TBCE GGH TRAPPC3 USP10 PABPC4 TARDBP H1-0 CIRBP LTBP1 STAT1 ADK STAMBP PRPF39 MCM2 PFAS HIKESHI NCOA5 FRG1 PFDN5 SEPTIN6 GDF15 GLG1 TAF8 CCT8 PRPF38A CCDC88A CENPV RPL37A MANF RPS16 EIF6 YAP1 FBXO22 PFKM CAB39L MOV10 NUDC OLFM2 EXOSC5 THRAP3 HNRNPL VPS26A CUL4B PPCS SRSF11 GTF3C3 ALDH1A1 TRMT5 BLVRA MYH10 COPE PPP6C HSPA5 PRPF8 ADAMTS7 ACTR1A MTA2 SF3B2 HBB ANKFY1 TSN ANKRD28 RBM39 HSPA4 ZFAND1 PPP2CA CERT1 NRDC FHL2 SERPINE1 BRD9 COL1A2 DIS3L2 RCC1 SIN3A MON2 RAB28 AARS2 SNX6 RPS27A PNPO HSPE1 CNP MRI1 UCHL3 NOP10 FXR2 RBM3 NAP1L1 HMGB3 CCAR1
